Source: Rummagene, which extracts columns of genes from supplementary tables. Genes are given as human symbols even where the study used another organism, and not in the table's order.

Genes (7): BGLAP, GAPDH, HPSE, IBSP, SPP1, TNFRSF11B, TNFSF11
Column: kbim-04-01-967616.nxml--Unnamed_0
Caption: specified for RT-PCR primers (Table 3), and it was 60°C for all qPCR primers (**Table 4**)  Quantitative real-time PCR (qPCR) primer sequencesß-ActinGAPDHALPBSPOCOPNOPGRANKL

Genes (6): BGLAP, GAPDH, IBSP, SPP1, TNFRSF11B, TNFSF11
Column: kbim-04-01-967616.nxml--abbreviation
Caption: specified for RT-PCR primers (Table 3), and it was 60°C for all qPCR primers (**Table 4**)  Quantitative real-time PCR (qPCR) primer sequencesß-ActinGAPDHALPBSPOCOPNOPGRANKL

Paper: PMC4578555
